Paper: PMC12067757
Source: Rummagene, which extracts columns of genes from supplementary tables. Genes are given as human symbols even where the study used another organism, and not in the table's order.

Column: 12864_2025_Article_11627.nxml-Table_3-Candidate_Gene
Genes (5): KHDRBS3, TMED5, RIMS1, PGM2L1, TENM3

Column: 12864_2025_Article_11627.nxml-Table_4-Candidate_Gene
Genes (49): PCDH15, CTNND2, DHX35, FBXO30, MBOAT1, FADS3, BMP6, SLC44A3, PRAG1, SLC35G1, MED4, TRDN, TBC1D22A, GRB10, INSYN2A, ACTN2, PTBP2, FGF10, PHF12, CERK, SLIT3, BMP5, CHSY3, KLHL40, INSR, RFC3, ACSS3, NPPC, VAV2, PRL, IMMP2L, WDR37, FOXP2, CTSZ, KLF12, KIAA0319, DDB1, GAS2, IRF8, KCNG4, LIN28B, USP43, ZFAT, FGF14, TGFBR3, FOXN1, AGPAT4, PTPN3, SNX7

Column: 12864_2025_11627_MOESM1_ESM.docx-2-Candidate_Gene
Genes (62): NPPC, GABPA, PDE7B, PTPRT, ASTN2, WDR86, FAM180B, PDGFRA, STIP1, NHLRC3, ADAP2, PKHD1, KDM5B, SPACA7, SLC37A1, PTPN3, MYO16, TMBIM1, HSBP1, SLC18A1, CDH4, LRCOL1, UBE2N, PRPF19, TENM4, TMEM130, SLC5A2, RDH12, MYCN, KCNJ1, TMEM139, TMEM138, CCDC87, KCTD8, MAP2K4, MUS81, MIMS2, CCND1, LACC1, SPTSSB, PATL1, FRMD1, PUS7L, FAT3, HBE1, RHOB, KCNK9, EEIG2, KHDRBS3, DLC1, STPG2, WWOX, USP10, SLC5A6, LUZP2, CBLN2, RNF157, KCNN2, ZFAT, RPP40, LRRC32, SLIT2
